Paper: PMC6738113 (part 5 of 9)
Gene lists read by software from the paper's tables and supplementary files (Rummagene). Names were converted to human gene symbols, whatever the organism studied; row order is not kept.

Column: 41416_2019_477_MOESM10_ESM.xlsx-WT-0-90-ID
Caption: peaked between 30 and 60 min following stimulation (Fig. 4a, b and Supplementary Table **8**)  Supplementary Table 8
Genes (931): MFNG, LRP8, HTR6, ZSCAN20, SMIM3, SLF1, FDFT1, H2BC6, POPDC2, ARID4A, ASL, BTBD8, TET1, NCALD, KLK6, RAG1, LBX2, HGD, PCSK4, SANBR, RTN4R, ZNF80, LHB, TP53INP1, TRMT11, BCL2L12, SCHIP1, UCHL3, TTLL7, DIPK1B, GNRH1, GOLPH3L, ZNF546, RIMBP3B, ZP3, NR1D1, NOCT, ARC, ATOH8, CFAP57, EGR2, ARID5A, STEAP4, DDX47, MICB, ZNF623, PDE5A, ANKRD2, GPR3, TNFSF9, UBN2, GATA6, TUBE1, SPATA2L, NAALADL2, PCDHAC1, REC8, TBX3, CARD8, MLXIPL, ZNF593, MAP2K3, SC5D, SLC26A2, ZNF182, CDK5R2, NLRP5, DYRK3, DNAI3, NUTM2B, ZNF770, SH3BGRL2, C5orf63, TGIF1, UBALD1, ZNF283, ZFP14, YPEL2, EHF, HS3ST1, RSBN1L, ATP8A1, NFE2, SPRY3, FOSB, DRP2, ACSL6, ZNF830, LMBRD2, TMEM17, HMOX1, SH3GL1, NPIPB11, PNMA2, BET1, HBEGF, TERT, RECK, ZBTB33, POTEI, CCDC15, KCNJ14, LMTK1, ACY3, NTF3, ADNP2, ZNF84, ZNF628, HEMK2, ZFP62, NPIPA8, CDC42EP2, LATS2, LCA5L, EGR1, SCML2, U2AF1L4, CEP41, PRR3, DUSP7, ZNF184, ALG10B, BIN3, FPGT, MVD, OR51B2, BCL2L1, MFSD2A, DPY19L4, PAPOLG, UPP1, HSPH1, HLF, GMEB2, SKIDA1, GRAMD1C, IL15RA, APPBP2, NOC4L, PKIA, DNAI4, KRCC1, CCDC117, ABCA1, GALNT5, BCL11A, SERTAD2, IFNE, SAP30L, TIA1, MAP3K14, ITGB7, NOXRED1, PIGBOS1, ACSS2, GLYCTK, CSRNP3, NUDT6, DNASE1, USP2, WASHC3, SLC16A5, PCSK9, SMIM10L2B, ZNF580, SRM, ZIC5, TRAF1, PLA2R1, SLF2, MIF, CDC42EP1, ADAMTS4, EVA1A, OR51I1, NFIL3, NACC1, GEM, KIAA0040, DBT, EOMES, GEMIN8, ITGA2B, TMEM200A, SERPINE1, TDRD6, ATF5, CCDC12, ALOXE3, TMEM91, GAB1, MUC1, ARRDC3, KLF5, CHRNA10, EFCC1, NRGN, NFKBIE, NME5, VIM, ANKRD46, KBTBD7, LRRC8E, PGBD4, LCORL, SHOX2, SH2D3A, PLA2G4A, ALB, TMEM40, SARS2, PHLDA2, TOMM5, ETV5, SREBF1, CPEB2, ZNF449, NAPB, ZC3H6, PHKG1, NFKBID, CNIH2, IKZF2, SCRN3, KITLG, DHFR2, KCNJ15, NDST3, FSD1L, TPGS1, NICOL1, ZFP2, CCDC7, ALKBH6, TUFT1, VCPIP1, TUBB3, H4C15, EGR3, OSCP1, RGS5, LYRM7, ZFHX2, TICAM1, CNFN, ATG101, CATSPERG, MUC3A, IGDCC3, CFI, TTC14, SEMA4C, DPM2, STAG3, E2F2, ZNF85, H2AC6, CD7, GAB2, LYSMD3, MYO3B, CCDC125, HOMER3, GIN1, BHLHA15, CFAP53, HMGA1, YRDC, ARHGAP30, ZNF70, GPRC5A, PAQR6, SPARC, RHPN2, ZSCAN26, ZNF648, IRAK1BP1, ZNF214, THNSL1, ZNF408, KLHL35, CERKL, CTXN1, ZMAT1, RNASEL, SLC20A1, IKBIP, DACT3, ZFP90, ZNF57, SP2, DNAJB4, NDUFV2, NPIPB13, H3C6, CCDC17, ZNF573, ARRDC1, LCA5, FZD4, DCP2, MYADM, SLC25A33, GAL3ST4, ZNF396, SACK1B, FGFBP1, RTN2, TRMT1L, SLC25A25, CYB5D1, MRPL53, PIM1, PRR22, PPM1K, PPID, HSPA1B, FUT3, FADS3, TCAP, EGLN2, CPLANE2, AKR7A3, H1-4, ZKSCAN3, TRIM6, LIN7A, VPS4B, ZNF431, C18orf54, MIDN, PER2, ZNF175, ZFPM1, ZKSCAN4, ZNF248, FBLIM1, PDK4, SLC10A3, OIP5, SESN1, PRR15, FBXL14, BTN3A2, MEGF9, DUS3L, MPV17L2, NPIPB15, IL2RB, PDE4B, TAGLN, PORCN, MYEOV, GOPC, ANKRD49, ID2, GADD45B, B4GAT1, ZNF322, C2orf15, CCN2, NIBAN3, MDFIC, AP1S2, ZNF414, KLF16, PAAF1, PTAR1, NAB2, EMP1, ADRB1, TMEM52, SELENOP, SLC15A2, GPR146, FOXL2NB, PPARD, WDR62, TIPARP, PER1, DOT1L, INSIG2, SLC20A2, CCPG1, EDN2, RPS10, TNS4, G6PC3, LONRF1, BHLHE40, TUBA1C, PCMTD1, TMEM86B, JUNB, SLC7A5, AGBL3, SLC35A1, STX1A, SETDB2, F5, WDR5B, HOMER2, CHRM4, ZNF358, MIDEAS, BDH2, GGT5, FBXO15, SOWAHD, CREB1, DLG2, FAM78A, MBD6, ARHGAP23, TEX14, ZNF771, TRIM47, PLD6, FGFRL1, ZNF234, MTNAP1, CFH, IGIP, MAFK, HYAL2, NAPEPLD, RNF126, CACNB1, FAM131A, MOB1B, GPRIN3, AUNIP, SIKE1, CCDC110, IER3, HYCC2, ZNF865, ZNF597, HMGCR, GABARAP, ZNF658, MUC12, SLC9A5, GIMAP2, TMEM169, LDLRAD4, RELT, HES4, DUSP6, BNIP1, ZBTB41, RIDA, RPUSD1, RTKN2, HOXA5, PTTG1, RFXAP, FAM174C, CXCL8, ARHGAP31, CEP97, DUSP8, CRTC2, PIP4P1, BBS12, CITED4, USP36, NVL, ARL6, ERCC4, OVOL1, PRR7, KLF2, ATF4, TRIM68, EDEM3, ZNF17, GAB3, TUBB2B, RTL8A, PER3, SERTAD3, ZGPAT, VWCE, PDLIM7, PMF1, PRUNE2, ODAD4, DUSP2, FAM117A, CEP85L, TNFRSF13C, PRSS22, CCN1, FOXQ1, ZNF397, MYZAP, ZNF547, ZNF490, LIFR, ATN1, NAPSA, TNFRSF12A, LPIN1, SMAD5, CDCA4, TTPA, RNF144B, XKR9, CSRNP1, FXYD6, RELB, NPIPB5, LIF, TCP11L2, FASN, PYGO1, SEMA7A, PLEKHO2, ELMOD1, ZNF585A, ZNF713, ZSCAN30, MAOA, ERF, YIF1A, TMEM140, TMOD2, ASB7, UBE2V1, MOXD1, GPR75, ITPKC, DIXDC1, SHISA8, PLCB2, LSS, RUSC1, CHKA, MRPS2, ELL, RFESD, DHCR7, GPRASP3, WDCP, COL3A1, EBP, GRWD1, KDM6B, OSGIN1, KLF10, BCAR3, SLC29A2, SLC9A2, TLNRD1, LYPLAL1, TNFSF13, CORO7, CTTNBP2, ERRFI1, SLC9A9, FAM229B, LRRN4, RIC8B, TRIB3, MSTN, H4C14, SAMD5, CRACDL, SRF, TMEM134, IER2, PLEKHN1, RBM12B, GLIS2, INCA1, ZNF436, AVIL, ANKDD1B, TNFRSF19, STARD4, ADPRH, SCLY, TRMT61A, SLC30A3, ADORA2B, POLI, ZNF425, PRR36, SPNS1, ZFP36, GPR158, PTP4A3, CNOT6L, LRCH4, TRAPPC6B, HSPA1A, XK, PLVAP, LOC124903372, ZBED8, DUSP14, SF3B4, SHPRH, MSMO1, SATB1, CTSS, INSIG1, DNAI7, SENP8, RSPO4, ZYX, SMIM8, PEX11A, GOLIM4, NR4A3, DUSP11, STK40, ACVR1C, F3, C13orf46, MEF2D, CEP290, SPRY4, ERCC5, ERCC6, VAMP2, HECTD2, USP37, KRTAP2-1, STEAP2, PDE4D, ZBED8L, MYOM1, GPNMB, KCNC3, TIFA, GPR87, FHL2, RIMBP3, RHOU, ZNF616, NUP35, GPR137C, ADM, EID3, SAP30, PNPLA2, OTUD1, ZNF607, CHAC1, PTGR3, DNAJC28, DAPK3, KIF17, H4C5, IZUMO1, SNAI1, FZD3, PLCXD2, RSRP1, FYN, CEP295NL, SLC25A44, BTBD19, CPOX, PDF, PEAR1, DHRSX, JUND, POLG2, ZNF780B, NKX3-2, PRR15L, PTPRR, KRTAP2-4, CEP162, IKBKG, PRSS27, GSK3A, CNPY4, SLC39A4, SLC30A4, TOGARAM2, SCN2A, QPCTL, KLF11, SESN3, NUDT17, GVQW3, SWT1, APBA1, SIGLEC1, NDUFA11, DDIT4L, WTIP, FOSL1, C12orf76, KIAA1614, SLC45A1, CEP44, SLC10A5, VASN, PHKG2, LCAT, RAB11B, TRAF4, POF1B, ZFYVE1, INAFM1, SULT1A4, FANCM, LEAP2, RARA, GPD1, DUSP5, MAP3K11, ZMYM1, HOXA13, PTGR2, PRIMPOL, VCL, OASL, TRIP11, ATP2A1, FGF9, SLX4IP, APAF1, GNB1L, ZSWIM3, ABCA5, APH1B, BOLA2B, ONECUT2, TMEM79, GTF2E1, SLC19A1, CDKN2A, PPP1R15A, CLCN6, BORA, PUS10, TENT5B, H4C12, TMEM97, NR4A1, ZNF787, SLC22A15, TGFBR3L, PLK3, ZFP30, TUBA1A, DISP1, KBTBD6, PI4K2A, TCEANC2, ELFN1, COL25A1, CYP51A1, SERTAD1, FDPS, CYP2U1, EREG, RNASEK, TMEM238, RAB27B, CAVIN3, CYP2E1, PANK1, PARD6B, ZC3H12A, MYBL1, ANKRD37, THBS1, SERPINB8, ITGA10, PHOSPHO2, ARL4D, DDX28, ETV4, KRTAP2-3, DEPP1, HGFAC, ZNF594, SPATA2, ETFBKMT, ZSWIM4, LDLR, FIBCD1, TUBB2A, TRIM11, CLASRP, CEP19, ZNF2, RASIP1, GID4, ICAM1, DIPK2A, ZNF525, TIMM23B, RAET1L, TRIM45, KRTAP2-2, CCDC61, FAM161B, RPS6KB2, TFEB, BEGAIN, ZNF280A, CISD1, UBALD2, NRARP, EHD1, GKAP1, PEX12, KTI12, TMEM201, HES6, C17orf67, THAP2, NEIL3, SPACA6, ST3GAL6, LAMA2, BET1L, SLC71A1, MAFF, ULK4, RAPGEFL1, PIM3, STXBP5, SLC35B3, ANKRD34A, MAST4, RAB8B, MNT, REL, GJB3, C11orf68, ZNF654, CBARP, VPS37B, BCL11B, AXIN2, NAA80, ATF3, LYZ, SFN, PIGZ, ZNF81, SETD1A, SIK1, UPK2, FAT4, CARD19, BLOC1S5, MINAR1, RSBN1, RAPSN, LHFPL5, LONRF2, LAG3, NECTIN3, FAABTP, YPEL1, KLF4, CFAP54, LOC102724023, TBC1D10A, HCFC2, YOD1, MVK, ZNF514, TCEANC, HMGCS1, NPIPB12, SLC9A1, PURA, IDI1, PGM2L1, ACBD5, SOX4, ACAT2, ZNF780A, ZNF579, NPIPB4, CCDC80, CCDC86, ZNF181, CLCF1, PTGS2, OSGIN2, TNFRSF10A, MAFG, SLC2A6, ZBTB3, PLEKHM1, WDR90, ZC2HC1C, PPRC1, DLX2, HINT3, ECHDC3, TNFSF10, ABO, C14orf132, FGFR4, CD74, EPHA2, NPC1, TINAGL1, ZNF385C, RNF170, PLGLB2, IQUB, DDA1, CLEC11A, LOC102724428, SOWAHC, POGLUT2, PSCA, ABCC5, C19orf44, ACSBG1, ARID3B, SPEF2, KLHL31, BCAR1, TP53INP2, RNF217, SMARCA2

Column: 41416_2019_477_MOESM10_ESM.xlsx-WT-0-90-Symbol
Caption: peaked between 30 and 60 min following stimulation (Fig. 4a, b and Supplementary Table **8**)  Supplementary Table 8
Genes (929): ZFP90, PRR15L, HECTD2, CHAC1, U2AF1L4, UBN2, STARD4, ZNF81, TP53INP1, ARID4A, SLC35A1, BCL11B, ZNF865, CYP51A1, RELB, ZNF431, UBE2V1, IER2, LMBRD2, CTTNBP2, CD7, OTUD1, DBT, SPNS1, TTPA, C11orf68, MINAR1, EOMES, ALG10B, SERTAD3, SACK1B, EGR1, SOWAHD, ZNF607, COL3A1, SERTAD2, ABCA5, GPR158, PRR36, MAOA, BORA, H3C6, EGLN2, FGFBP1, BTBD8, NPIPA8, LRCH4, ARHGAP31, GRAMD1C, EDN2, SAMD5, HS3ST1, VWCE, DUSP6, WDR62, CATSPERG, GAL3ST4, GSK3A, MVK, LSS, ZSCAN20, SESN3, PHKG2, FSD1L, GPRIN3, RIDA, TRAF1, WDCP, SCLY, PNPLA2, TUBB3, FDFT1, LATS2, PLEKHN1, KBTBD7, ERCC6, MEGF9, PLVAP, POGLUT2, ZNF594, ACSBG1, TMEM140, AUNIP, CDKN2A, CREB1, TOGARAM2, SC5D, FHL2, PLK3, ARRDC3, DUSP11, SLC29A2, YIF1A, FAT4, DIPK1B, TUBA1A, KRCC1, SLC9A2, ZNF546, ARHGAP30, RASIP1, SOWAHC, ZNF573, ZNF490, ZNF585A, ACSS2, SPARC, LYRM7, TIA1, THNSL1, NAPSA, SETDB2, DUSP5, CCDC15, PGM2L1, LDLRAD4, SEMA7A, IQUB, CCDC80, SLC20A2, GOPC, CFAP53, PER3, WASHC3, FAM131A, RNF217, ZNF616, ACY3, FYN, HCFC2, NPIPB3, CPOX, PTAR1, ANKRD2, CCN1, TUBE1, CCDC110, DRICH1, CEP44, PYGO1, CEP85L, GPD1, EVA1A, MRPL53, NME5, ACVR1C, DUS3L, ARID3B, GKAP1, DPY19L4, ERCC4, IRAK1BP1, DNAI4, ZNF771, KITLG, RAB27B, CHKA, ZSCAN30, GID4, H1-4, RTN2, ZNF449, MAP3K11, SLC22A15, ULK4, CCDC17, ATG101, SLC35B3, DYRK3, GADD45B, RFESD, MIDEAS, FAM78A, ETFBKMT, HEMK2, HBEGF, ZNF84, CHRM4, TMEM40, FPGT, CFI, ZNF658, GAB1, CERKL, ECHDC3, RTL8A, MOB1B, TCEANC2, HES6, CCDC61, ZNF175, SNAI1, RRM2, SLC16A5, TDRD6, CBARP, ZNF184, EPHA2, SPATA2L, TRIB3, CRACDL, TRMT1L, ATOH8, GPR75, GEM, DNAI3, PTTG1, RPS6KB2, CSRNP3, OSGIN1, ZFHX2, ATP2A1, SPATA2, SPRY4, IGDCC3, STX1A, XK, PDK4, SLC9A9, ZFP14, AXIN2, RNF170, MFSD2A, IGIP, FADS3, EMP1, THBS1, ZNF397, FASN, TMOD2, TMEM86B, GAB3, ZNF654, CYB5D1, PORCN, SLC71A1, BEGAIN, SARS2, YOD1, TERT, CDC42EP2, DUSP14, TNS4, PER2, PPM1K, CYP2U1, DIPK2A, NDUFA11, LPIN1, KCNJ15, CTXN1, CXCL8, HGFAC, ZNF57, ERF, RPUSD1, SLC10A5, GATA6, PEX12, LYPLAL1, ZC3H12A, SMIM3, POLG2, ANKDD1B, SRF, DEPP1, PRIMPOL, CCDC12, LONRF2, ZFP36, FXYD6, KCNJ14, CCPG1, ASL, FGFRL1, CLCN6, RAB8B, NOCT, TNFRSF12A, NAALADL2, FIBCD1, SOX4, DIXDC1, HES4, NTF3, SERTAD1, REL, CNIH2, FZD3, SELENOP, LIFR, CFAP57, LONRF1, PDE4D, PIGZ, LIF, JUNB, UCHL3, ZKSCAN4, SMAD5, HYCC2, NPIPB11, GPR3, GPR137C, SMIM8, TP53INP2, SWT1, YPEL2, AKR7A3, ZNF436, SLC9A1, SLC45A1, LMTK1, SIK1, PRSS27, MAFG, TGFBR3L, FBXL14, ZBTB33, GAB2, B4GAT1, TPGS1, KRTAP2-2, MLXIPL, SLC10A3, PAQR6, SFN, HGD, EHF, HSPH1, FZD4, SMIM10L2B, PDE5A, FAM229B, MAFK, CCDC86, FAM161B, F3, NUTM2B, KIAA1614, ZSWIM3, VPS4B, IL2RB, RAG1, MPV17L2, ASB7, ZNF780A, TINAGL1, PIGBOS1, HSPA1B, ACAT2, CDK5R2, TUBB2B, ZGPAT, SLC25A33, ZNF248, PLA2G4A, DRP2, ATN1, ANKRD49, FOXL2NB, WDR5B, ARC, PPP1R15A, MYOM1, ZBTB3, PHLDA2, TAGLN, ADPRH, GLYCTK, TIPARP, GLIS2, HOMER3, SLC30A3, CRTC2, CAVIN3, TUFT1, RTN4R, DPM2, LCA5, SIGLEC1, SREBF1, MIF, H2AC6, BCL11A, BCAR3, ZYX, PNMA2, WTIP, TRMT61A, NOXRED1, INSIG1, FGF9, TOMM5, ARRDC1, ONECUT2, LEAP2, RHOU, LDLR, RUSC1, ZNF414, CD74, SLC39A4, SATB1, DNASE1, FUT3, BET1L, STXBP5, DNAJC28, PTGS2, ATF5, KLF2, FOSB, KBTBD6, SCN2A, CPEB2, NFKBID, DLG2, RNASEK, ZNF648, NKX3-2, KCNC3, MUC12, CNPY4, CLASRP, PDE4B, DHCR7, SAP30, GMEB2, KLF11, ADAMTS4, ANKRD37, BDH2, OR51I1, H4C14, EID3, RAET1L, CDC42EP1, ZBED8L, E2F2, TRIM47, NRGN, HOXA5, ZNF283, DDA1, UPP1, PCSK4, OSGIN2, NPIPB15, TCEANC, CCDC125, XKR9, NVL, SEMA4C, NFE2, UBALD1, POPDC2, TTC14, CTSS, GPNMB, MFNG, KLHL31, NECTIN3, MAP2K3, ZNF17, YPEL1, BCL2L1, GPRASP3, RNASEL, ZNF597, PURA, MAP3K14, SH3GL1, TRAPPC6B, LCAT, IKZF2, NIBAN3, ZSCAN26, SLC26A2, KLF4, TNFSF13, PUS10, SLC20A1, PPID, INAFM1, SIKE1, PHOSPHO2, C14orf132, LHB, MAST4, PSCA, BNIP1, RPS10, MRPS2, TNFSF9, BCAR1, KLF5, TFEB, NUDT17, GABARAP, RECK, NAPEPLD, HOMER2, NUP35, SLX4IP, PTGR3, GIMAP2, ZFYVE1, NDUFV2, EGR3, SLC30A4, DUSP8, ZNF234, LRP8, GNRH1, SCHIP1, PEX11A, ALKBH6, SLF2, PGBD4, RFXAP, GPR87, DAPK3, EFCC1, BHLHA15, TRIM11, CCDC117, USP36, GJB3, PCDHAC1, ZNF579, NAPB, HLF, VPS37B, EREG, ZNF322, TRIM45, FAM174C, CACNB1, IDI1, SCML2, PLEKHO2, DISP1, RARA, PKIA, CFAP54, SHOX2, ERRFI1, NPC1, CPLANE2, FAM117A, PARD6B, RIMBP3B, PDLIM7, ZNF580, H4C12, ZFP62, PIM3, TIMM23B, NPIPB4, RHPN2, STEAP4, ODAD4, SKIDA1, C19orf44, HINT3, ALB, PANK1, TBX3, SLC19A1, ZNF2, RTKN2, CFH, PTP4A3, PIP4P1, H4C15, ID2, ZBED8, ZNF214, CITED4, LYZ, ELFN1, IKBKG, HMGCR, C12orf76, LBX2, IFNE, CHRNA10, STK40, COL25A1, ABCC5, REC8, ICAM1, MT-ATP8, SH3BGRL2, GOLIM4, MATR3, ST3GAL6, PTGR2, FOXQ1, ZNF408, GTF2E1, TMEM17, LYSMD3, ZFP30, ZNF547, PIM1, SHISA8, PRR3, SERPINB8, USP2, OR51B2, CNFN, TTLL7, DNAI7, BCL2L12, ZNF182, CEP19, SF3B4, DHRSX, ACBD5, HMOX1, KIAA0040, RAPGEFL1, SH2D3A, CLEC11A, UBALD2, ARHGAP23, ZP3, FANCM, ALOXE3, GGT5, ZNF425, MOXD1, NEIL3, ABO, VASN, STEAP2, BTN3A2, ANKRD34A, RBM12B, KLF16, TMEM200A, MTNAP1, ZNF385C, ABCA1, EHD1, PRR22, KTI12, BIN3, EGR2, TIFA, ZNF830, APAF1, NFKBIE, ZNF70, RSBN1L, TICAM1, TBC1D10A, PLA2R1, CCN2, ZNF525, DDX28, TMEM97, ZNF80, WDR90, RSRP1, TMEM52, NPIPB5, FAABTP, MNT, RAPSN, TET1, DLX2, KLHL35, ZFPM1, NR4A3, PAPOLG, PRUNE2, C18orf54, ZBTB41, ZNF770, PLCXD2, PLCB2, TGIF1, TNFRSF10A, ELMOD1, ADRB1, GRWD1, ITGB7, EDEM3, MBD6, PPARD, ZC2HC1C, CORO7, FBLIM1, PRR15, H4C5, CYP2E1, NDST3, MDFIC, SLC9A5, ZNF396, ZKSCAN3, CEP41, ELL, MAFF, PLGLB2, DUSP2, PLD6, MYEOV, ACSL6, POLI, SETD1A, TLNRD1, TMEM201, MUC3A, GALNT5, ATF3, ZC3H6, BBS12, MT-ND6, ETV4, TUBB2A, ZSWIM4, ANKRD46, SLC15A2, ZNF85, NR1D1, F5, SP2, SCRN3, SPACA6, JUND, RGS5, ERCC5, OASL, PTPRR, IER3, VCPIP1, OSCP1, SLC25A44, TNFRSF19, AGBL3, DNAJB4, NFIL3, BLOC1S5, GEMIN8, KRTAP2-4, MICB, MEF2D, UPK2, POF1B, NRARP, TRAF4, APBA1, RNF126, SMARCA2, KRTAP2-3, LCORL, CSRNP1, CDCA4, TUBA1C, IKBIP, RELT, ARL4D, ZNF280A, DDX47, SPEF2, RSBN1, GPR146, BET1, ITGA2B, SAP30L, TNFSF10, CEP290, ADNP2, LAG3, TRMT11, IL15RA, ZNF628, SLC25A25, SESN1, HYAL2, ARID5A, PCSK9, MYZAP, CARD8, BHLHE40, MIDN, PI4K2A, GOLPH3L, APH1B, APPBP2, FGFR4, MSMO1, ZNF117, VCL, SPRY3, ZIC5, AVIL, ZMAT1, PER1, PMF1, PHKG1, CCDC7, ZNF623, DACT3, QPCTL, DCP2, LHFPL5, POTEI, KLF10, LCA5L, NUDT6, EBP, TNFRSF13C, SLC7A5, TRIM6, MUC1, ARL6, LRRN4, ZNF713, ZNF780B, CISD1, TRIP11, PDF, HOXA13, VAMP2, CARD19, C2orf15, PRR7, TMEM91, PRSS22, NOC4L, TMEM238, LAMA2, NAB2, ZNF358, SLC2A6, LIN7A, TMEM79, KRTAP2-1, SHPRH, MYO3B, ATP8A1, DUSP7, G6PC3, LRRC8E, ZFP2, RIC8B, TMEM134, RAB11B, PLEKHM1, ADM, SANBR, TCAP, C17orf67, STAG3, GPRC5A, YRDC, INSIG2, KDM6B, SULT1A4, DOT1L, NLRP5, RNF144B, OIP5, TEX14, PCMTD1, BTBD19, ZMYM1, HMGA1, DDIT4L, NCALD, ZNF593, ITPKC, KLK6, MYBL1, FOSL1, CEP97, SRM, TRIM68, TMEM169, GNB1L, NACC1, TENT5B, C5orf63, PPRC1, INCA1, KIF17, SLF1, HSPA1A, ATF4, TCP11L2, USP37, FDPS, MVD, RIMBP3, CEP295NL, HMGCS1, NICOL1, CEP162, PEAR1, FBXO15, ADORA2B, AP1S2, MYADM, NR4A1, ZNF181, HTR6, CNOT6L, ETV5, VIM, ITGA10, MSTN, RSPO4, ZNF787, GIN1, SENP8, SERPINE1, IZUMO1, ZNF514, BOLA2B, DHFR2, THAP2, CLCF1, PAAF1, OVOL1

Column: 41416_2019_477_MOESM10_ESM.xlsx-WT-0-120-ID
Caption: peaked between 30 and 60 min following stimulation (Fig. 4a, b and Supplementary Table **8**)  Supplementary Table 8
Genes (315): MVD, POU2F3, DDR2, CRY1, MAP3K14, MINAR1, RAB7B, LAMA3, DUSP19, CSRNP3, PIM3, PLD6, SLX4IP, TTLL11, GJB3, PER1, SLC25A33, INSIG1, LRFN4, WTIP, DNAI7, HOMER2, EDN1, MGAM, CLDN9, IFT70A, KITLG, TNS4, PCSK9, TMEM201, SEPTIN1, PRR15, FAM131A, CCN2, HES4, SCN9A, CYP2E1, BCL2L12, KRT81, CORO7, RASGEF1C, TNFSF9, PHKG1, SATB1, ANKRD34A, IFNE, NRARP, HSPA1A, PHLDA2, GATM, RASSF7, DHRSX, ZNF616, ZFHX2, LRP8, SACK1B, TNFRSF12A, ANKRD29, HTR6, KLF2, CYP51A1, VANGL2, UAP1L1, ZNF573, ERICH5, FOSL1, HSPA1B, DIPK1B, FAM90A1, FAT4, SPACA6, MOSPD1, FOXJ1, F5, TRMT1L, PDE4D, C9orf152, RELB, SERTAD1, ZSCAN30, EDEM3, CLIP3, NICOL1, ZFP36, RIMBP3, QPCTL, CAMKK1, PLD1, IMPG2, ATG4C, ZNF410, GPR3, SERPINB8, SAP30, IKZF2, SEMA3E, STK40, CACNB1, RBM20, FOXQ1, CYP24A1, ITGB1BP2, KREMEN2, HOXB4, CLCF1, BTBD8, C3orf52, SLC4A9, PER2, ONECUT1, H1-4, TLE3, HSPH1, ZNF77, GJB4, POTEI, ZNF546, DRC5, JUNB, REC8, SCART1, NFKBID, CRY2, CSRNP1, ZNF608, DUSP5, STARD4, TOMM5, LRRC8E, SPSB1, EPM2A, OXCT2, ATL1, VWCE, NAGS, RBM12B, CLN6, SMIM10L2B, TRIM36, MAPK15, PUS10, ZKSCAN3, PHLPP2, SPRY4, KLF16, HYAL2, SH3PXD2A, SLC66A1, SLC17A9, ICOSLG, CEP295NL, PNPLA3, VASN, CLCN2, SLC29A2, MUC4, SNAI1, EID3, ZBTB8A, HOXA13, CCL2, TIGD7, CISH, GALNT5, RBBP8NL, PDF, SLC22A31, PPRC1, CCDC117, PRSS22, CFAP99, NR4A2, STXBP5, ACSS2, TRAF1, MVK, ANKDD1B, CA3, ACRBP, RIN2, FOSB, LMTK1, TMEM86B, NMNAT1, LPIN1, GOLPH3L, ATF4, TRABD2A, SYDE2, CHD9NB, ZNF248, GRHL2, EGR3, TRIB3, CLCN6, POLR3GL, SOCS3, LRP2BP, AKR7A3, THNSL1, ST6GAL1, PIP4P1, MYH15, ARID5B, TNNC1, RAD52, CBARP, BHLHE40, OSGIN1, IRF2BP2, PRR15L, TMEM97, E2F1, SLC20A1, OVOL1, CCT6B, GABARAP, LDLR, CHAC1, PDK4, CARD8, HMGCS1, FPGT, KRCC1, RIDA, ATAD5, CEBPD, WDR62, CFB, BCL3, NAB2, IDI1, SRF, CORIN, GRHL3, APAF1, KCNK5, PGP, ATOH8, CALB1, ZSCAN20, SLC2A6, NR5A2, HHLA1, ETFBKMT, MAP1B, SCN2A, SLC15A3, SKIDA1, APOLD1, FAT2, MSMO1, P2RX7, SLC7A5, OASL, PTP4A3, ARHGAP31, BCL11A, RP1L1, HLF, CEP290, NFIL3, NRF1, NIPAL1, SCML1, DUSP14, TNFAIP3, ATF3, CENPM, RELT, DEPP1, C1orf116, MFSD2A, MYOM1, ITGB7, HES6, JUN, CYP39A1, DNAJB4, ZNF654, SLC9A4, ABCB6, KLHL31, MPV17L2, ZNF214, DHCR7, PDE5A, CHRNA10, TNFSF15, ZNF808, GLYCTK, MAST4, OR51I1, AKAP3, THAP2, DNASE1, COL3A1, EGR1, TRIM74, PHKG2, SCLY, ZBTB20, TNFRSF13C, HMGCR, PYGO1, ZNF513, SAMD14, MYPN, SPATA2L, H2BC6, ZNF217, DISP1, NAIF1, SEMA7A, HDAC10

Column: 41416_2019_477_MOESM10_ESM.xlsx-WT-0-120-Symbol
Caption: peaked between 30 and 60 min following stimulation (Fig. 4a, b and Supplementary Table **8**)  Supplementary Table 8
Genes (318): FPGT, KLF16, ZNF214, NMNAT1, ERICH5, CYP24A1, JUN, APAF1, SLC9A4, SCLY, ONECUT1, SPACA6, ZKSCAN3, ATAD5, ANKDD1B, GRHL3, SNAI1, RIMBP3, EDEM3, PDE5A, WTIP, BCL3, PHKG1, CSRNP1, PYGO1, ZFP36, DNAJB4, KCNK5, PER2, TNFRSF13C, JUNB, F5, NFKBID, IMPG2, HES4, VANGL2, TRAF1, CCT6B, PNPLA3, EGR3, SYDE2, ZNF654, P2RX7, PTP4A3, OXCT2, SACK1B, ZNF608, LRP2BP, PHLPP2, C1orf116, CEP295NL, SLC7A5, C3orf52, GATM, HLF, ZNF410, APOLD1, H1-4, GJB4, HSPA1A, ICOSLG, NFIL3, CENPM, SRF, SLC15A3, PHKG2, ACRBP, CARD8, FOXQ1, STK40, SAMD14, ETFBKMT, IFT70A, TRIM74, BCL2L12, CLCN2, ZSCAN20, SLC2A6, EID3, RAD52, RELB, ZNF808, KITLG, SLX4IP, DEPP1, MINAR1, NR4A2, IKZF2, MFSD2A, SERTAD1, GRHL2, ATG4C, HHLA1, ACSS2, MYH15, TMEM201, SOCS3, ZNF616, PLD6, NRF1, OVOL1, ZNF217, TNNC1, HOXB4, CHRNA10, KLHL31, DIPK1B, SLC29A2, CCL2, TOMM5, CFB, POTEI, NIPAL1, PLD1, RBM12B, QPCTL, HTR6, ATL1, CYP51A1, MVD, HES6, ANKRD34A, SLC17A9, MT-ND3, UAP1L1, CACNB1, CORIN, POLR3GL, RASGEF1C, THAP2, SCML1, SCN9A, SLC25A33, SPSB1, SATB1, DUSP5, INSIG1, GPR3, PHLDA2, TNFAIP3, TMEM8B, SLC22A31, PDE4D, RAB7B, DUSP19, NAIF1, TIGD7, CCN2, ZFHX2, CSRNP3, LRRC8E, PRR15, SCART1, TRMT1L, PDK4, NRARP, H2AC19, ITGB1BP2, EPM2A, IRF2BP2, OASL, CAMKK1, GJB3, BCL11A, RASSF7, ATF3, FAM90A1, CHAC1, PIM3, C9orf152, ZNF513, FOXJ1, STXBP5, DHRSX, SPATA2L, VASN, RELT, CLDN9, EGR1, DRC5, GABARAP, PDF, LDLR, ST6GAL1, HMGCR, SLC20A1, POU2F3, FOSL1, PGP, ZNF248, TLE3, MVK, CORO7, SKIDA1, HYAL2, TMEM86B, ATOH8, MT-ND4L, NAB2, DUSP14, CYP2E1, MYOM1, CLCF1, DDR2, LRP8, DHCR7, BHLHE40, EDN1, ZNF77, GLYCTK, RBM20, IFNE, KRCC1, CYP39A1, NAGS, LMTK1, SEMA3E, ZBTB20, AKAP3, BTBD8, ATF4, TNFSF15, TNS4, FAM131A, KREMEN2, FAT4, IDI1, MYPN, TRABD2A, CFAP99, MPV17L2, CBARP, ARHGAP31, HSPH1, WDR62, REC8, MAP1B, CEP290, CA3, OR51I1, SLC4A9, HDAC10, TTLL11, PPRC1, MUC4, THNSL1, FOSB, SH3PXD2A, HOXA13, SAP30, FAT2, TNFSF9, LRFN4, HSPA1B, MAST4, SCN2A, HMGCS1, TRIB3, STARD4, CRY1, ARID5B, SPRY4, MAP3K14, HOMER2, CLCN6, SERPINB8, AKR7A3, LPIN1, RP1L1, CRY2, MT-ND6, VWCE, CEBPD, OSGIN1, PUS10, CCDC117, ANKRD29, MOSPD1, CLIP3, NICOL1, PRR15L, MGAM, ZNF546, ITGB7, ZSCAN30, CALB1, CISH, COL3A1, E2F1, RIN2, ABCB6, TMEM97, PCSK9, RIDA, GALNT5, CLN6, PRSS22, LAMA3, KLF2, SLC66A1, NR5A2, TRIM36, KRT81, MAPK15, DNAI7, MSMO1, PER1, RBBP8NL, DISP1, GOLPH3L, MT-ATP8, ZBTB8A, DNASE1, SMIM10L2B, PIP4P1, ZNF573, SEMA7A, TNFRSF12A

Column: 41416_2019_477_MOESM10_ESM.xlsx-HCT-0-15-ID
Caption: peaked between 30 and 60 min following stimulation (Fig. 4a, b and Supplementary Table **8**)  Supplementary Table 8
Genes (323): RPLP1, SLC22A31, RPL39, TBC1D3B, CENPQ, ASIC3, LGALS1, RBIS, PRODH, RPS25, HSPE1, LSM3, YJEFN3, ATP5MC3, FAU, MISFA, KBTBD3, RPS21, CPVL, SEC61B, GPM6A, ZNHIT3, ROMO1, COL11A2, ATP5PD, ZBED11, ADIRF, CCDC126, PAQR6, S100A4, NDUFB2, RPL21, BLOC1S2, ASTE1, ALS2CL, LRRC56, GRIN2C, CHCHD5, NDUFB6, TRIAP1, ECM1, H1-4, SPATA17, TEX30, RPS27L, MRPL51, CCDC17, UNC50, C2orf15, COX7A2, TMSB10, NUAK2, NOP10, RPS11, GSTM1, COX14, SEC31B, CD8A, H2BC4, MRPS33, CASD1, TM4SF1, RNF157, UQCRQ, RAPSN, RPL35A, COL7A1, MCTS1, GOLT1B, MRPL22, COX5B, KCND1, PFDN2, TMEM229B, NICOL1, RPL23A, PIGQ, DBI, SDHAF4, RPS27, COMMD8, FCF1, COXFA4, NDUFC2, FER1L5, GTF2H5, CASP10, TMEM258, SCOC, RPS19, RNF7, TAF9B, APBA1, SEM1, TMSB4X, BRK1, PRSS53, PDXP, UQCC6, CYP51A1, CYCS, ANAPC10, SNRPG, RPS17, CHCHD1, LRR1, ATP5MK, AGER, CDK18, RPS20, RPL41, ADM5, WDR97, RPL23, KIAA0825, MIX23, CDK2AP1, COA6, RPA3, PRDX3, NDUFA1, CLEC18A, XRCC4, SF3B6, RPL31, NPIPB4, AVEN, CHCHD10, UCN2, RPS3A, RPL34, RPL36, ADGRB2, COPS5, ATP5F1E, NDUFB1, ANO9, ABCG4, FN3K, TLL2, FRMPD1, ATP6V1D, ACRBP, BAIAP3, MROH1, TXNDC17, LSM5, SAPCD1, EBPL, HINT1, NRBP2, CLK1, ATP5MG, ITGAE, GPN3, TNFSF4, TRIM29, CREG2, COX6B1, TGM1, ALG5, FCHSD1, SELENOH, AMH, SCNN1D, MYO15B, SF3B5, FPGT, UQCR10, ENY2, COQ5, NDUFB7, MRPL13, ZNF653, RPL37A, LAMTOR2, CKS2, MT1E, SHROOM1, NDUFS5, MICOS13, ZNF572, RPS13, PSMA3, NDUFC1, POMP, UQCC3, CLK4, ADAMTS4, MUC16, COMMD6, NUDCD2, SLIRP, RPL35, TBC1D3D, HYKK, MMEL1, HESX1, RPS27A, C13orf46, UQCRB, SAP30, RPL37, CLGN, NPIPB5, MT1X, ARL10, TATDN1, FBXO24, CCDC78, VMP1, HSD17B11, RPL7, RPL22L1, RPL22, ANKDD1B, DOK3, RPL30, UQCRH, CSNK2B, ZNF670, ACAD11, RPS24, RPS12, MIF, IFI27L2, IGFBP3, AK6, RPL27, H1-2, CASP3, CDH24, RPL24, TCIRG1, S100A6, MRPS21, MRPL33, DMAC1, NT5DC4, ZNF648, APBB3, OSR1, VWA7, PYURF, BOLA3, COMMD10, COX7C, POLR2L, RHPN1, H2AZ1, PLIN4, KCNF1, MRPL54, RNF181, CHKB, PTTG1, FAM227B, RPS29, ANKRD49, RPS14, RAPGEF4, RPL32, TBCA, DPH3, RNF224, RPL38, TBC1D3K, SNRPD2, SNRPE, GON7, RBX1, HOGA1, TXN, RPS7, NDUFB3, RBP7, MED31, TIMM8B, TRMT112, RGS10, NDUFA2, COX6C, CETN3, STAC3, COX7B, MMADHC, NDUFS4, ZNF678, RPS18, ATG4C, EEFSEC, ARMC3, H4C5, TOMM7, UBA52, S100A13, EEF1B2, DYNLT2, LYSET, MUC12, CARMIL3, MRPL46, GDPD3, RPL9, RSL24D1, ARLN, CCDC154, NDUFAF4, C2orf76, SMIM20, TMA7, UBL5, SUSD2, NKX2-1, RPS23, PCMT1, MUC20, IDUA, ODAD1, SACK1A, GSTM2, C1R, TMSB15A

Column: 41416_2019_477_MOESM10_ESM.xlsx-HCT-0-15-Symbol
Caption: peaked between 30 and 60 min following stimulation (Fig. 4a, b and Supplementary Table **8**)  Supplementary Table 8
Genes (325): COL7A1, PCMT1, AVEN, TRIAP1, COMMD10, CCDC126, RNF224, DYNLT2, TEX30, ATP5MG, RPL41, S100A6, TNFSF4, SLC22A31, MUC12, ZNF572, LSM5, CDK2AP1, LAMTOR2, ENY2, TAF9B, COPS5, ALS2CL, CHCHD10, SAPCD1, CCDC154, ADAMTS4, RNF157, CASD1, ATP6V1D, SHROOM1, NDUFC1, RPS25, MCTS1, TLL2, ANAPC10, CHCHD1, ZNF653, TIMM8B, NOP10, KIAA0825, SNRPD2, NDUFC2, GRIN2C, HOGA1, RPS19, ASIC3, RPS29, RPS12, NDUFS5, MUC16, TXN, CSNK2B, COX7A2, FCF1, MICOS13, MRPS33, RPL24, RPS14, MT-ND3, TMSB4X, ITGAE, RPL35A, MT-ND4L, ZBED11, RPL39, UQCC6, HSPE1, RPS27, FCHSD1, MIF, ZNHIT3, TMEM229B, APBA1, BOLA3, C2orf76, ARLN, CLK1, CLK4, C2orf81, HSD17B11, MRPL51, TBC1D3B, ANKDD1B, CD8A, RPS18, YJEFN3, CHKB, FRMPD1, RAPSN, ADM5, S100A4, SUSD2, CDH24, NOX5, PDXP, ODAD1, PLIN4, PAQR6, MRPL13, TRIM29, MT1E, ACAD11, CETN3, COA6, UQCC3, PRDX3, RPL36, GOLT1B, AGER, SLIRP, SELENOH, VWA7, RPL38, C1R, RAPGEF4, RPL21, GDPD3, RHPN1, RPS27A, COX5B, ZNF648, FER1L5, ATP5MC3, MRPL46, SNRPG, PRSS53, NPIPB5, ARMC3, RPL9, UBA52, MRPL22, H2AZ1, XRCC4, NDUFAF4, FAM227B, TMA7, TMSB15A, UQCRH, RPS20, POMP, LGALS1, KCNF1, TBC1D3K, CARMIL3, RNF7, HESX1, ADIRF, COL11A2, NDUFB2, TBCA, ANO9, LYSET, GPM6A, ROMO1, CLEC18A, TGM1, UQCRB, SCNN1D, TBC1D3D, HINT1, DBI, RPS11, CCDC78, TRMT112, NICOL1, ZNF670, COMMD6, CASP10, MT1X, NDUFB7, CKS2, SCOC, ADGRB2, MRPS21, PSMA3, IDUA, LRRC56, ASTE1, CENPQ, SNRPE, RPL22L1, MMADHC, EEF1B2, NDUFB6, DOK3, TXNDC17, TMSB10, FBXO24, RPS21, COX7C, NRBP2, UCN2, UNC50, RPL34, TM4SF1, VMP1, RBIS, SF3B6, NT5DC4, RPL22, SEC61B, GTF2H5, RPS24, H4C5, RSL24D1, CDK18, MMEL1, RBX1, ACRBP, S100A13, GSTM1, CYCS, NDUFA1, AK6, DMAC1, NUAK2, BLOC1S2, RPA3, HYKK, IGFBP3, RPL32, ALG5, SEC31B, MISFA, COX7B, RPL30, SAP30, PFDN2, STAC3, EBPL, LSM3, RPS27L, RPL23, APBB3, RPL37, KCND1, MIX23, WDR97, NPIPB4, GON7, CREG2, CCDC17, NDUFB3, COMMD8, C2orf15, ANKRD49, MRPL33, NKX2-1, SDHAF4, RBP7, ABCG4, RGS5, SF3B5, CHCHD5, H1-2, MRPL54, FPGT, RPLP1, COQ5, TCIRG1, EEFSEC, RPL23A, GPN3, MUC20, FAU, ATG4C, RPS13, UQCRQ, TMEM258, CASP3, TATDN1, RPL7, BAIAP3, NDUFA2, POLR2L, CPVL, NUDCD2, AMH, OSR1, SMIM20, SPATA17, COXFA4, KBTBD3, SACK1A, PTTG1, FN3K, COX6B1, MROH1, NDUFB1, COX6C, PYURF, UQCR10, H1-4, RPS3A, NDUFS4, RPL37A, RNF181, RPS17, MED31, CLGN, CYP51A1, PIGQ, ATP5F1E, MYO15B, ATP5PD, ZNF678, COX14, ARL10, RPL27, BRK1, RGS10, ATP5MK, IFI27L2, RPS7, ECM1, H3C2, UBL5, RPL35, RPS23, DPH3, LRR1, RPL31, TOMM7, GSTM2
